Paper: PMC8407540
Source: Rummagene, which extracts columns of genes from supplementary tables. Genes are given as human symbols even where the study used another organism, and not in the table's order.

Column: pmed.1003741.s005.docx-0-SMAD4
Caption: of 15 potential colorectal driver genes, which were introduced by Tie and colleagues [24] (**S2 Table**)  15 potential colorectal cancer driver genes.(DOCX)  Click here for additional data file
Genes (14): AKT1, APC, BRAF, CTNNB1, ERBB3, FBXW7, HRAS, KRAS, NRAS, PIK3CA, POLE, PPP2R1A, RNF43, TP53

Column: pmed.1003741.s004.docx-0-ABCB1_MDR1
Caption: TP53, KRAS, BRAF, PTEN, PIK3CA, etc. and hereditary CRC (MLH1, MLH3, MSH2, MSH6, etc.) (**S1 Table**)  Gene list of the 422-gene panel.(DOCX)  Click here for additional data file
Genes (41): ABCB4, ADGRB3, ADH1A, ADH1B, ADH1C, AIP, AKT1, AKT2, AKT3, ALDH2, ALK, AMER1, APC, AR, ARID1A, ARID1B, ARID5B, ASCL4, ASXL1, ATF1, ATIC, ATM, ATRX, AURKA, AURKB, AXIN2, AXL, BAK1, BAP1, BCL2, BCR, BIRC3, BLM, BMPR1A, BRAF, BRCA1, BRCA2, BRIP1, BTG2, BTK, BUB1B

Column: pmed.1003741.s004.docx-0-CASP8
Caption: TP53, KRAS, BRAF, PTEN, PIK3CA, etc. and hereditary CRC (MLH1, MLH3, MSH2, MSH6, etc.) (**S1 Table**)  Gene list of the 422-gene panel.(DOCX)  Click here for additional data file
Genes (41): CBL, CBLB, CC2D2B, CCND1, CCNE1, CD74, CDA, CDC73, CDH1, CDK10, CDK12, CDK4, CDK6, CDK8, CDKN1A, CDKN1B, CDKN1C, CDKN2A, CDKN2B, CDKN2C, CEBPA, CEBPB, CEBPD, CEP57, CHEK1, CHEK2, CLEC2D, CREBBP, CSF1R, CTLA4, CTNNB1, CUL3, CUX1, CXCR4, CYLD, CYP19A1, CYP2A13, CYP2A6, CYP2A7, CYP2D6, CYP3A5

Column: pmed.1003741.s004.docx-0-DAXX
Caption: TP53, KRAS, BRAF, PTEN, PIK3CA, etc. and hereditary CRC (MLH1, MLH3, MSH2, MSH6, etc.) (**S1 Table**)  Gene list of the 422-gene panel.(DOCX)  Click here for additional data file
Genes (45): DDR2, DENND1A, DHFR, DHFR2, DICER1, DNMT3A, DPYD, DUSP2, EGFR, EML4, EP300, EPAS1, EPCAM, EPHA2, EPHA5, EPHB2, ERBB3, ERBB4, ERBIN, ERCC1, ERCC2, ERCC3, ERCC4, ERCC5, ETV1, ETV4, EWSR1, EXT1, EXT2, EZH2, FANCA, FANCC, FANCD2, FANCE, FANCF, FANCG, FANCL, FANCM, FAT1, FBXW7, FGFR1, FGFR2, FGFR3, FGFR4, FH

Column: pmed.1003741.s004.docx-0-FLCN
Caption: TP53, KRAS, BRAF, PTEN, PIK3CA, etc. and hereditary CRC (MLH1, MLH3, MSH2, MSH6, etc.) (**S1 Table**)  Gene list of the 422-gene panel.(DOCX)  Click here for additional data file
Genes (38): FLT3, FLT4, FOXA1, FOXP1, FRG1, GATA1, GATA2, GATA3, GNA15, GRIN2A, GRM8, GSTM1, GSTM4, GSTM5, GSTP1, GSTT1, HDAC2, HDAC9, HGF, HLA-A, HNF1A, HRAS, HSD3B1, IDH1, IDH2, IGF1R, IKBKE, IKZF1, IL7R, INPP4B, JAK1, JAK2, JAK3, JARID2, JUN, KDM5A, KDM6A, KEAP1

Column: pmed.1003741.s004.docx-0-KIF1B
Caption: TP53, KRAS, BRAF, PTEN, PIK3CA, etc. and hereditary CRC (MLH1, MLH3, MSH2, MSH6, etc.) (**S1 Table**)  Gene list of the 422-gene panel.(DOCX)  Click here for additional data file
Genes (41): AFDN, KIT, KITLG, KLLN, KMT2B, KMT2C, KRAS, LHCGR, LMO1, LRP1B, LYN, MAP2K4, MAP3K1, MAP3K4, MAP4K3, MAX, MCL1, MDM2, MDM4, MECOM, MED12, MEF2B, MEN1, MET, MGMT, MITF, MLH1, MLH3, MLLT1, MLLT3, MPL, MSH2, MSH6, MTHFR, MTOR, MUTYH, MYCL, MYCN, MYD88, MYH9, NAT1

Column: pmed.1003741.s004.docx-0-NAT2
Caption: TP53, KRAS, BRAF, PTEN, PIK3CA, etc. and hereditary CRC (MLH1, MLH3, MSH2, MSH6, etc.) (**S1 Table**)  Gene list of the 422-gene panel.(DOCX)  Click here for additional data file
Genes (41): NBN, NCOR1, NF1, NF2, NFE2L2, NKX2-1, NKX2-2, NKX2-4, NOTCH1, NOTCH2, NOTCH3, NPM1, NQO1, NRAS, NRG1, NSD1, NTRK3, PAK3, PALB2, PALLD, PARP1, PARP2, PAX5, PBRM1, PDE11A, PDGFRA, PDGFRB, PGR, PHOX2B, PIK3C3, PIK3CA, PIK3R1, PIK3R2, PKHD1, PLAG1, PLK1, PMS1, PMS2, POLE, POLH, POT1

Column: pmed.1003741.s004.docx-0-PPP2R1A
Caption: TP53, KRAS, BRAF, PTEN, PIK3CA, etc. and hereditary CRC (MLH1, MLH3, MSH2, MSH6, etc.) (**S1 Table**)  Gene list of the 422-gene panel.(DOCX)  Click here for additional data file
Genes (43): PRDM1, PRF1, PRKACA, PRKACG, PRKAR1A, PRKDC, PRSS1, PRSS3, PTCH1, PTEN, PTK2, PTPN11, PTPN13, PTPRD, RAC3, RAD50, RAD51, RAD51C, RAD51D, RAF1, RARA, RARG, RASGEF1A, RB1, RECQL4, RELN, RET, RHOA, RICTOR, ROS1, RPTOR, RRM1, RUNX1, RUNX1T1, RUNX3, SBDS, SDC4, SDHB, SDHC, SDHD, SEPTIN9, SETBP1, SF3B1

Column: pmed.1003741.s004.docx-0-SGK1
Caption: TP53, KRAS, BRAF, PTEN, PIK3CA, etc. and hereditary CRC (MLH1, MLH3, MSH2, MSH6, etc.) (**S1 Table**)  Gene list of the 422-gene panel.(DOCX)  Click here for additional data file
Genes (42): SLC34A2, SLC7A8, SMAD2, SMAD4, SMARCA4, SMARCB1, SMO, SOS1, SOX1, SOX14, SOX2, SOX21, SOX3, SPRY4, SRC, SRY, STAG2, STK11, STMN1, STT3A, SUFU, TEK, TEKT4, TET2, TGFBR2, THADA, TMEM127, TNFAIP3, TNFRSF11A, TNFRSF14, TNFRSF19, TNFSF11, TOP1, TOP2A, TP53, TP63, TPMT, TSC1, TSC2, TSHR, TTF1, TUBB

Column: pmed.1003741.s004.docx-0-TUBB2A
Caption: TP53, KRAS, BRAF, PTEN, PIK3CA, etc. and hereditary CRC (MLH1, MLH3, MSH2, MSH6, etc.) (**S1 Table**)  Gene list of the 422-gene panel.(DOCX)  Click here for additional data file
Genes (19): TUBB2B, TUBB3, TUBB4A, TUBB4B, TUBB6, TYMS, U2AF1, UGT1A1, VEGFA, VHL, WAS, WRN, WT1, XPA, XPC, XRCC1, YAP1, ZNF2, ZNF703

Column: pmed.1003741.s007.docx-0-Feature
Caption: and POLD1 tending to be associated with a high non-pCR probability (P ≤ 0.1; **S4A Table**)  Association of ctDNA features with the response to nCRT.(Table A) Univariable logistic regression analysis of the genes detected to be mutated at baseline with pCR/non-pCR status (n = 119, non-pCR was designated as positive event). Only genes that were detected to be mutated in at least 6 patients at baseline were included in the analysis. (Table B) Univariable and multivariable logistic regression of the KEGG pathways detected to be mutated at baseline with pCR/non-pCR status (n = 119, non-pCR was designated as positive event). Only pathways that had at least 5 overlapping genes with detected mutated genes in the cohort and were mutated in at least 8 patients were included. There were 125 pathways to be included, and the table shows 6 pathways with P ≤ 0.05. (Table C) Genes that were detected to be mutated at baseline belong to HRR and HMT pathway. (Table D) Univariable logistic regression of acquired mutation status (n = 103) and T234_clearance (n = 89) with pCR/non-pCR status (non-pCR was designated as positive event). (Table E) Distribution of the patients with key features in various pTRG groups and pCR/non-pCR groups. Fisher exact test was used in the comparison between pCR and non-pCR groups, and Cochran–Armitage trend test was used for trend test.(DOCX)  Click here for additional data file
Genes (7): GNAS, GRIN2A, KMT2B, KRAS, NF1, NOTCH1, NSD1
